Paper: PMC5545719
Gene lists read by software from the paper's tables and supplementary files (Rummagene). Names were converted to human gene symbols, whatever the organism studied; row order is not kept.

Column: tp2016249x4.docx-1-Table_S3_Top_ten_MDD_suicide-associated_DMPs_in_both_brain_regions_3
Caption: Click here for additional data file
Genes (8): CLU, SGO1, XAB2, DLX2, FOXO3, ANKRD11, LHFPL2, RBM39
